Paper: PMC13653638
Source: Rummagene, which extracts columns of genes from supplementary tables. Genes are given as human symbols even where the study used another organism, and not in the table's order.

Column: NIHMS2213706-supplement-1.docx-1-MTOR
Genes (12): AKT1, AKT3, DEPDC5, MTOR, NPRL2, NPRL3, PIK3CA, PIK3R1, PTEN, RHEB, TSC1, TSC2

Column: NIHMS2213706-supplement-1.docx-1-RAS
Genes (18): ALK, BARD1, BRAF, BRCA1, BRCA2, BRIP1, CBL, CCND1, CDK4, EGFR, ERBB2, FANCA, FGFR1, FGFR2, FGFR3, HRAS, KRAS, LZTR1

Column: NIHMS2213706-supplement-1.docx-1-RAS_1
Genes (17): MAP2K1, MAP3K3, MDM2, MET, MYB, NF1, NF2, NRAS, PRKCA, PTPN11, RAF1, RB1, RIT1, ROS1, SOS1, STK11, TP53

Column: NIHMS2213706-supplement-1.docx-1-Focal_Epilepsy
Genes (7): ATP2A1, GNA11, GNAQ, GRIN2C, KLHL22, SF3B1, SLC35A2

Column: NIHMS2213706-supplement-1.docx-1-Cancer
Genes (16): ACVR2A, AIM2, APC, ARID1A, ASTE1, ATM, ATR, ATRX, BAP1, CCDC6, CD74, CDK12, CDKN2A, CDKN2B, CHEK1, CHEK2

Column: NIHMS2213706-supplement-1.docx-1-Cancer_1
Genes (18): CTNNB1, DAXX, DEPDC5, DICER1, DROSHA, EIF1AX, ELOC, EML4, EPCAM, EZR, FANCL, FH, FOXL2, GNAS, H3-3A, H3C2, HNF1A, IDH1

Column: NIHMS2213706-supplement-1.docx-1-Cancer_2
Genes (17): IDH2, IL6ST, KBTBD4, KDM6A, KEAP1, KIF5B, KIT, KMT2C, KMT2D, MARCKS, MEN1, MITF, MLH1, MRE11, MSH2, MSH6, NBN

Column: NIHMS2213706-supplement-1.docx-1-Cancer_3
Genes (16): NCOA4, PALB2, PBRM1, PDGFRA, PMS2, POLE, PPFIA4, PRKAR1A, PRKD1, PTHLH, RAD51, RAD51B, RAD51C, RAD54L, RET, RNF43

Column: NIHMS2213706-supplement-1.docx-1-Cancer_4
Genes (13): SDC4, SDHA, SDHB, SDHC, SDHD, SLC34A2, SMAD4, SMARCA4, TAF1B, TEK, TERT, TFEB, TGFBR2
